Paper: PMC6961712
Source: Rummagene, which extracts columns of genes from supplementary tables. Genes are given as human symbols even where the study used another organism, and not in the table's order.

Column: mmc1.xlsx-Table_S6-Supplementary_Table_S6_GWAS_signal_overlap_with_cicero_target_genes
Caption: Multimedia component 1
Genes (73): KIF9, ADCY5, BEND3, PSMD6, RNF6, VEGFA, HNF4A, SLC12A8, CEP68, GNAS, MTNR1B, ZMIZ1, KCNQ1, FARSA, FBRSL1, MINDY1, MAP3K11, DMGDH, FAM234A, PIM3, CELF1, TMEM154, GPSM1, RASGRP1, PROX1, PDHX, TMCC1, PCGF3, HMGB1, ATP1B2, ZC3H4, GIPR, GNG4, CCND1, GLI2, THADA, ABCB10, TCF4, WFS1, RAI1, HTT, ZBED3, ITPR2, BCL11A, PAM, PEPD, IGF2BP2, NF1, CRY2, SCD5, PLEKHA1, FTO, ARL15, DGKB, ANK1, HNF1A, TM6SF2, LPP, ANKRD55, GLIS3, IGF2BP3, UBAP2, CCND2, KLHL42, KCNJ11, SEC16B, SLC30A8, ZZEF1, GCKR, SLC2A2, GCK, CYRIA, JADE2

Column: mmc1.xlsx-Table_S9-Unnamed_2; mmc1.xlsx-Table_S10-Unnamed_5
Caption: Multimedia component 1
Genes (91): CYRIA, HNF4A, CCND2, PROX1, BEND3, IGF2BP2, GRP, PDHX, HTT, TLCD3B, HMGA1, CRHR2, HNF1B, DGKB, KLHL42, GIPR, FBRSL1, ZZEF1, CCND1, BOP1, ZBED3, MAP2K7, MPHOSPH9, GCK, MTNR1B, UBAP2, LYPLAL1, GNG4, ANKRD55, LRFN2, PDE3B, PPARG, GLIS3, SCD5, SLC12A8, FTO, LINGO2, PEPD, ANK1, BCL11A, SLC7A7, ADCY5, HMGB1, RNF6, ABCB10, KCNQ1, ANKH, WDR11, HMG20A, ATP2A1, CDKN1B, PSMD6, PCGF3, RBMS1, ARL15, RREB1, FAM234A, TMEM154, KCNJ11, LPP, ATP1B2, PTPN9, JADE2, RASGRP1, KL, TCEA2, MBNL1, GPSM1, TM6SF2, GCKR, NEUROG3, MAP3K11, ZMIZ1, SEC16B, THADA, PCDH17, TCF7L2, CRY2, EYA2, SLC30A8, POC5, SPRY2, RAI1, IGF2BP3, USP44, ETS1, VEGFA, HNF1A, TP53INP1, LCORL, IRS2
